Gene lists read by software from the paper's tables and supplementary files (Rummagene). Names were converted to human gene symbols, whatever the organism studied; row order is not kept.

Genes (55): A1CF, AGPAT1, ANKH, AP3S1, ARPC3, AURKA, B3GNT7, B4GALT6, C14orf119, CBX7, CCDC88C, CCS, CHLSN, CSMD2, CTSS, DEAF1, DNAJC8, FAM107B, FSCN2, FYN, HADHA, IL12RB1, IRGM, KRTAP27-1, MGMT, MTARC2, NAV1, PCBD1, PCDHB3, PDLIM7, PIWIL4, PMF1, PRG2, RAB1A, RAB36, SH3GL1, SH3PXD2B, SLC12A8, SLC25A21, SLC35E2B, SMIM21, SORL1, SPDEF, SPON2, SPTBN1, TAOK3, TMEM71, TNXB, TOP1MT, TOX2, TP53INP2, TRAPPC9, TRPM4, UBE4A, USP36
Column: kepi-10-11-1080411.nxml--Gene_Name
Caption: methylation between the case and control groups and were denoted differentially methylated CpGs (DMCpGs) (**Table 2**)  Differentially methylated CpGs (DMCpGs) with a greater than 10% difference in methylation and a P-value < 0.05 for the difference between severe obesity cases and controls, as identified by the Human Methylation450 BeadChip arrayHypomethylated DMCpGsLRIG1*OIT3*MGMTPIWIL4PCBD1FER1L5*AMBRA1*A1CFARNT*FAM107BTMCC1*PRG2B3GNT7IGF2BP3*TAOK3SULF2*FSCN2AP3S1ZNF827*NAPSBRIPK2*PDLIM7SH3PXD2BMIR125B1MATN2*SLC35E2C18orf62PCDHB3RALGPS1*DNAJC8MEGF11*LOC652276*RAB36AURKALOC652276AGPAT1DEAF1SORL1TOP1MTSNORA1*CTSSCBX7LTBP1*B4GALT6OTUD6B*TP53INP2Hypermethylated DMCpGsSPON2IL32*FYNTOX2TNXBUBE4AC7orf50TMEM71KRTAP27-1SLC12A8WTIP*SLC25A21CCDC88CCCSTRPM4ABCD3*NAV1CSMD2USP36TRAPPC9IL12RB1SH3GL1C10orf110ANKHARPC3IRGMSLC6A5*ATP9B*RAB1ASPDEFC14orf119HADHAMOSC2FLJ42875SPTBN1PMF1

Paper: PMC4844195
